Paper: PMC1552088
Gene lists read by software from the paper's tables and supplementary files (Rummagene). Names were converted to human gene symbols, whatever the organism studied; row order is not kept.

Column: 1471-2407-6-180.nxml--Unnamed_0
Caption: performed in a minimum of amplification rounds for sub-plateau DNA amplification, as described elsewhere [**2**]  CpG dinucleotides examined by methylation-specific polymerase chain reactionGeneCDH1RABGEF1STAG1MYBPC2VDRESR2MLH1FLJ43855PTENCDKN2APAX5RUNX2RUNX3KIAA1752MUC8MAGEA2DDX53TFF2SERPINB5MSLN
Genes (10): MAGEA2, VDR, CDKN2A, MLH1, MSLN, RUNX3, MYBPC2, TFF2, RUNX2, SERPINB5
